Paper: PMC10978726
Gene lists read by software from the paper's tables and supplementary files (Rummagene). Names were converted to human gene symbols, whatever the organism studied; row order is not kept.

Column: fonc-14-1288501.nxml-Table_1-Substrate
Genes (19): CDK9 TCEAL1 SMAD4 RBL2 FOXO1 DUSP1 KMT2A RASSF1 USP18 BRCA2 TOB1 CDT1 MYB MYC TAL1 FOXO3 RAG2 E2F1 TCF3

Column: Table_1.xlsx-Supplementary_spreadsheet_2-POSITIVELY_AND_NEGATIVELY_CORRELATED_GENES_WITH_SKP2
Genes (98): SYNCRIP CAD WDR43 MCM6 EP400 URB2 ACAD9 DNAJA3 POLR2D GLE1 ERI2 SF3B3 UTP4 EXOSC2 HSPA14 RAD1 WDR3 ODF2 ZC3H7B MSH2 ACTL6A CSTF1 FIRRM CSTF2 PRDM10 ANAPC5 MTHFD1 LAS1L NSD2 ALDH18A1 XRCC5 CRKL CCP110 PRPF4 DSN1 POLR1B ABCE1 ADNP PA2G4 WDR4 MCM8 DTL RBBP4 SEPHS1 SRSF1 UBA2 NUP155 MCM3 TTI1 TIMM8A NCOA5 SCLY TTF2 NUP188 ANAPC1 DCAF1 MCFD2 RBM12 PARP1 SCFD2 HNRNPF THRAP3 POLR1A PALB2 RRP1B MIEF1 GINS3 HADH DHX33 DDX55 CNOT9 PDCD11 MCM2 FIGNL1 BMS1 RFC5 NCAPD3 INTS7 SUPT16H SSRP1 NEMP1 WDR5 CHAMP1 EARS2 CYB5R5 RAD54L IPO9 PPP1R8 FAM168B MSH6 WDHD1 TDP1 MCM4 POP1 NDC1 ZNF263 UBR7 CSNK2A1

Column: Table_1.xlsx-Supplementary_spreadsheet_2-Unnamed_3
Genes (92): CTSZ S100A11 ARPC3 CD68 RNF166 LILRA5 HIGD2A ATP5F1E FCN1 SRA1 GABARAPL1 TOMM7 LY96 SECTM1 AIF1 VAMP2 TICAM2 NDUFB1 PFDN5 SERPINA1 SAT2 STX11 CDKN2D PLAUR TOM1 NFAM1 LGALS3 FGR AOAH SYF2 SIGLEC7 NPC2 SMARCD3 ANXA5 FTL TYMP METRNL SLC15A3 TMSB10 FCER1G BRK1 LILRB3 ADAP2 MNDA FYB1 NFKBIA COMMD6 GLRX OST4 C2 NAMPT RPL36AL STK17B EIF1 CD63 PTAFR CSTA EMP3 DOK2 CST3 BRI3 IER5 S100A4 B2M S100A6 TMEM256 FTH1 BCL2A1 PILRA SAT1 COTL1 POU2F2 CFP RPS28 TREM1 RNASEK TYROBP LST1 LRRC25 TIMP1 RPL38 GABARAP IFI30 BTG1 C18orf32 CD86 FCGR2A C1orf162 GNG5 TRIR JAZF1 CYBB
